Paper: PMC11941423
Gene lists read by software from the paper's tables and supplementary files (Rummagene). Names were converted to human gene symbols, whatever the organism studied; row order is not kept.

Column: cimb-47-00167.nxml-Table_1-Gene
Genes (43): FN1 COL6A3 CACYBP FKBP4 GM2A LILRB2 NOG IL33R ARFIP1 CA3 OGN GSS FER SELENOM KYNU MAPK3 IL17RD LTBP4 SCARF2 PRXL2A HP NID2 DNER BOC CEMIP2 PAPPA MRC2 SFRP1 ACAN TRIL XPNPEP1 ASPN RHOC MANSC4 PARK7 SERPING1 NPNT BTN3A3 GMPR2 HAPLN1 CCDC126 AGER EFEMP1
